Paper: PMC12145446
Source: Rummagene, which extracts columns of genes from supplementary tables. Genes are given as human symbols even where the study used another organism, and not in the table's order.

Column: 42003_2025_8205_MOESM6_ESM.xlsx-Figure5-2-_CT
Genes (6): CYP2C19 CYP1A2 CYP2C9 CYP2E1 CYP2D6 CYP3A4
